Paper: PMC11908180 (part 3 of 4)
Gene lists read by software from the paper's tables and supplementary files (Rummagene). Names were converted to human gene symbols, whatever the organism studied; row order is not kept.

Column: media-4.xlsx-pathways-synGO
Genes (1231): AAK1, ABHD17A, ABHD17B, ABHD17C, ABHD6, ABI1, ABI2, ABI3, ABL1, ABL2, ABLIM3, ABR, ACAN, ACHE, ACTB, ACTBL2, ACTC1, ACTG1, ACTN1, ACTN2, ACTR2, ACTR3, ADAM10, ADAM22, ADAM23, ADCY1, ADCY8, ADD1, ADD2, ADD3, ADGRA1, ADGRB1, ADGRB3, ADGRL1, ADGRL2, ADGRL3, ADORA1, ADORA2A, ADORA2B, ADORA3, ADRA1A, ADRA2A, ADRA2C, ADRB1, ADRB2, AGAP2, AGAP3, AGRN, AKAP1, AKAP12, AKAP5, AKAP7, AKAP9, AKR1A1, AKT1, ALDOC, ALK, AMPH, ANKS1B, ANO1, ANO2, ANO6, ANXA1, ANXA5, AP1G1, AP1S2, AP2B1, AP2M1, AP2S1, AP3D1, APBA1, APBA2, APBB1, APC2, APH1A, APLP2, APOA4, APOE, APP, APPL1, ARC, ARF1, ARF4, ARF6, ARFGAP1, ARFGAP3, ARFGEF2, ARHGAP22, ARHGAP39, ARHGAP44, ARHGDIA, ARHGEF15, ARHGEF2, ARHGEF7, ARHGEF9, ARL6IP5, ARL8B, ARPC2, ARPC5L, ARRB2, ASAP1, ATAD1, ATG9A, ATP1A3, ATP2B1, ATP2B2, ATP2B3, ATP2B4, ATP6AP1, ATP6AP2, ATP6V0A1, ATP6V0A4, ATP6V0C, ATP6V0D1, ATP6V0E2, ATP6V1A, ATP6V1B1, ATP6V1B2, ATP6V1C1, ATP6V1D, ATP6V1E1, ATP6V1F, ATP6V1G1, ATP6V1G2, ATP6V1H, ATP8A1, AURKA, AVP, AXIN1, BACE1, BAIAP2, BAIAP3, BCAN, BCAS1, BCL11A, BCR, BDNF, BEGAIN, BIN1, BLOC1S1, BLOC1S6, BLTP1, BSN, BTBD8, BTBD9, C1QBP, C1QL1, C1QL2, C1QL3, CABP1, CACNA1A, CACNA1B, CACNA1C, CACNA1D, CACNA1E, CACNA1H, CACNA2D1, CACNB1, CACNB2, CACNB4, CACNG2, CACNG3, CACNG4, CACNG5, CACNG7, CACNG8, CADM1, CADM3, CADPS, CADPS2, CALB1, CALB2, CALCA, CALCRL, CALD1, CALY, CAMK1, CAMK2A, CAMK2B, CAMK4, CAMKV, CANX, CAP2, CAPRIN1, CAPZB, CASK, CASKIN1, CBLN1, CBLN2, CCK, CD2AP, CDC42, CDH1, CDH10, CDH11, CDH13, CDH2, CDH23, CDH6, CDH8, CDH9, CDK5, CDK5R1, CDKL5, CFL1, CHD4, CHMP2B, CHRM1, CHRM2, CHRM3, CHRM4, CHRNA1, CHRNA10, CHRNA3, CHRNA4, CHRNA5, CHRNA6, CHRNA7, CHRNA9, CHRNB1, CHRNB2, CHRNB3, CHRNB4, CHRND, CHRNE, CHRNG, CLCN3, CLEC3A, CLEC3B, CLPTM1, CLSTN1, CLSTN2, CLSTN3, CLTA, CLTB, CLTC, CLU, CNIH2, CNIH3, CNKSR2, CNN3, CNR1, CNTN1, CNTN2, CNTN5, CNTN6, CNTNAP1, CNTNAP2, CNTNAP4, COMT, CORO1A, CPEB1, CPEB2, CPEB3, CPEB4, CPLX1, CPLX2, CPLX3, CPNE6, CPSF2, CPT1C, CRIPT, CRK, CRKL, CRTC1, CSNK2B, CSPG5, CTBP1, CTBP2, CTNNA2, CTNNB1, CTNND1, CTNND2, CTSD, CTTN, CTTNBP2, CUL3, CYFIP1, CYFIP2, CYTH1, CYTH2, DACT1, DAG1, DAGLA, DAPK1, DBN1, DBNL, DCC, DGCR8, DGKB, DGKE, DGKI, DGKQ, DGKZ, DIAPH1, DICER1, DISC1, DLG1, DLG2, DLG3, DLG4, DLG5, DLGAP1, DLGAP2, DLGAP3, DLGAP4, DMD, DMXL2, DNAJB1, DNAJC5, DNAJC6, DNM1, DNM1L, DNM2, DNM3, DOC2A, DOC2B, DOCK1, DOCK10, DOCK7, DPYSL2, DPYSL3, DRD1, DRD2, DRD3, DRD4, DRD5, DROSHA, DRP2, DTNBP1, DVL1, DVL3, DYNLL2, EEA1, EEF1A2, EEF1D, EEF2, EEF2K, EFNA5, EFNB1, EFNB2, EFNB3, EGLN1, EHD1, EIF1AX, EIF1AY, EIF2B2, EIF2S1, EIF2S2, EIF2S3, EIF3A, EIF3B, EIF3D, EIF3E, EIF3F, EIF3I, EIF3L, EIF4A3, EIF4B, EIF4E, EIF4EBP1, EIF4EBP2, EIF4G1, EIF4G2, EIF4G3, EIF5, EIF5A, EIF5B, EIF6, ELAVL1, ELAVL2, ELAVL4, EPHA3, EPHA4, EPHA7, EPHB1, EPHB2, EPN1, EPS15, EPS15L1, EPS8, ERBB2, ERBB4, ERBIN, ERC1, ERC2, EVI5, EXOC2, EXOC3, EXOC4, EZR, FAM81A, FARP1, FBXL20, FBXO2, FBXO45, FEZ1, FGA, FGB, FGG, FILIP1, FKBP1A, FLNA, FLOT1, FLOT2, FLRT3, FMR1, FRMPD4, FRRS1L, FUBP1, FXR1, FXR2, FXYD6, FYN, FZD1, FZD4, FZD5, FZD8, FZD9, GABBR1, GABBR2, GABRA1, GABRA2, GABRA3, GABRA4, GABRA5, GABRA6, GABRB1, GABRB2, GABRB3, GABRD, GABRE, GABRG2, GABRG3, GABRR1, GABRR2, GAD1, GAD2, GAP43, GAPDH, GDI1, GDI2, GHRL, GHSR, GIPC1, GIT1, GIT2, GLRA1, GLRA2, GLRA3, GLRB, GNAI2, GNB5, GPC1, GPC2, GPC4, GPC6, GPER1, GPHN, GPM6A, GRIA1, GRIA2, GRIA3, GRIA4, GRID1, GRID2, GRID2IP, GRIK1, GRIK2, GRIK3, GRIK4, GRIK5, GRIN1, GRIN2A, GRIN2B, GRIN2C, GRIN2D, GRIN3A, GRIN3B, GRIP1, GRIP2, GRIPAP1, GRK2, GRK3, GRM1, GRM2, GRM3, GRM4, GRM5, GRM7, GRM8, GRN, GRP, GSG1L, GSK3B, GUCY1A1, GUCY1B1, HABP4, HAP1, HAPLN1, HCN1, HIP1, HIP1R, HNRNPA0, HNRNPA1, HNRNPA2B1, HNRNPA3, HNRNPAB, HNRNPD, HNRNPDL, HNRNPF, HNRNPH1, HNRNPH2, HNRNPK, HNRNPL, HNRNPLL, HNRNPM, HNRNPU, HNRNPUL1, HNRNPUL2, HOMER1, HOMER2, HOMER3, HPCA, HRAS, HSP90AA1, HSPA8, HTR1A, HTR1B, HTR1D, HTR2A, HTR3A, HTR5A, HTR7, HTT, ICAM5, IGF1, IGF1R, IGSF9B, IL1RAP, IL1RAPL1, IL1RAPL2, INA, IQSEC1, IQSEC2, IQSEC3, ITGA2, ITGA3, ITGA5, ITGA8, ITGB1, ITGB3, ITGB4, ITGB5, ITPKA, ITPR1, ITPR3, ITSN1, JAK2, KALRN, KCNA1, KCNA2, KCNA3, KCNA4, KCNAB2, KCNB1, KCNC1, KCNC2, KCNC3, KCNC4, KCND2, KCND3, KCNH1, KCNJ11, KCNJ2, KCNJ3, KCNJ6, KCNJ8, KCNJ9, KCNMA1, KCNMB4, KCNN2, KCNQ5, KIF17, KIF5A, KIF5C, KLHL17, KPNA1, KPNA2, KPTN, L1CAM, LAMA2, LAMA4, LAMA5, LAMB2, LAMC1, LAMP1, LASP1, LCK, LGI1, LHFPL4, LIN7A, LIN7C, LPAR1, LPAR2, LRFN1, LRFN2, LRFN3, LRFN4, LRFN5, LRRC4, LRRC4B, LRRC4C, LRRC7, LRRK2, LRRTM1, LRRTM2, LRRTM3, LRRTM4, LYN, LZTS1, LZTS3, MADD, MAGI1, MAGI2, MAGI3, MAL2, MAP1LC3A, MAP2, MAP2K1, MAPK1, MAPK10, MAPK14, MAPK3, MAPK8, MAPK9, MARCKS, MARCKSL1, MARK2, MCTP2, MDGA1, MDGA2, MECP2, MPDZ, MPP2, MRPL55, MTOR, MYH10, MYO5A, MYO5B, MYO6, MYO9A, NAPA, NAPB, NAPG, NBEA, NCAM1, NCAN, NCKAP1, NCS1, NCSTN, NECAP1, NECTIN1, NECTIN3, NEDD4, NEFH, NEFL, NEFM, NETO1, NETO2, NF1, NGDN, NGEF, NGFR, NLGN1, NLGN2, NLGN3, NLGN4X, NLGN4Y, NOS1, NOS1AP, NPFF, NPPA, NPTN, NPTX1, NPTX2, NPTXR, NPY, NPY1R, NPY2R, NPY5R, NR3C1, NR3C2, NRCAM, NRG1, NRG2, NRG3, NRGN, NRN1, NRP1, NRP2, NRXN1, NRXN2, NRXN3, NSF, NSG1, NSMF, NTN1, NTNG1, NTNG2, NTRK2, NTRK3, NUFIP1, NUMB, NUMBL, OGT, OLFM1, OLFM2, OPHN1, OPRD1, OPRK1, OPRM1, P2RX1, P2RX2, P2RX3, P2RX6, P2RX7, P2RY1, P2RY2, P2RY4, PABPC1, PACSIN1, PACSIN2, PAFAH1B1, PAK1, PAK2, PAK3, PAK5, PAK6, PARN, PCBP1, PCBP2, PCDH15, PCDH17, PCDH8, PCLO, PDE4A, PDYN, PENK, PFN1, PFN2, PHB1, PHB2, PICALM, PICK1, PIN1, PIP5K1C, PLAT, PLCB1, PLCB2, PLCB3, PLCB4, PLCG1, PLCXD3, PLD1, PLEKHA5, PLEKHG5, PLG, PLPPR4, PLS3, PLXNA4, PLXNC1, PLXND1, PNKD, PORCN, PPA2, PPFIA1, PPFIA2, PPFIA3, PPFIA4, PPFIBP2, PPM1H, PPP1CA, PPP1CC, PPP1R1B, PPP1R9A, PPP1R9B, PPP2CA, PPP2R1A, PPP2R1B, PPP2R2A, PPP3CA, PPP3CB, PPP3CC, PPP3R1, PRKACA, PRKAR1A, PRKAR1B, PRKAR2A, PRKAR2B, PRKCA, PRKCB, PRKCD, PRKCE, PRKCG, PRKCI, PRKCZ, PRKN, PRR7, PRRT1, PRRT2, PSD, PSD2, PSEN1, PSEN2, PSENEN, PTEN, PTK2, PTK2B, PTN, PTPN23, PTPRA, PTPRD, PTPRF, PTPRN2, PTPRO, PTPRS, PTPRT, PTPRZ1, PUM1, PUM2, PURA, PURG, QKI, RAB10, RAB11A, RAB11B, RAB11FIP3, RAB14, RAB17, RAB18, RAB1A, RAB1B, RAB21, RAB26, RAB27B, RAB2A, RAB33B, RAB35, RAB3A, RAB3B, RAB3C, RAB4A, RAB4B, RAB5A, RAB5B, RAB5C, RAB6A, RAB6B, RAB7A, RAB8A, RAB8B, RABAC1, RABEP1, RABGEF1, RAC1, RAC3, RALA, RALBP1, RANBP6, RAP1A, RAP1B, RAP2A, RAPGEF4, RAPH1, RAPSN, RBMX, RDX, RELA, RELB, RGS14, RGS7, RGS7BP, RGS9, RHEB, RHOA, RHOB, RIMBP2, RIMBP3, RIMBP3B, RIMBP3C, RIMS1, RIMS2, RIMS3, RIMS4, RNF10, RNF19A, RNF216, ROCK1, ROCK2, ROGDI, ROR2, RPH3A, RPL10, RPL10A, RPL11, RPL12, RPL13, RPL13A, RPL14, RPL15, RPL17, RPL18, RPL18A, RPL19, RPL21, RPL22, RPL23, RPL23A, RPL24, RPL26, RPL27, RPL27A, RPL28, RPL29, RPL3, RPL30, RPL31, RPL32, RPL34, RPL35, RPL35A, RPL36, RPL36A, RPL37, RPL37A, RPL38, RPL4, RPL5, RPL6, RPL7, RPL7A, RPL8, RPL9, RPLP0, RPLP1, RPLP2, RPS10, RPS11, RPS12, RPS13, RPS14, RPS15, RPS15A, RPS16, RPS17, RPS18, RPS19, RPS2, RPS20, RPS21, RPS23, RPS24, RPS25, RPS26, RPS27, RPS27A, RPS28, RPS3, RPS3A, RPS4X, RPS5, RPS6, RPS6KA1, RPS6KA4, RPS6KA5, RPS6KA6, RPS6KB1, RPS6KC1, RPS7, RPS8, RPS9, RPSA, RTN3, RTN4, RTN4R, SACM1L, SCAMP1, SCAMP5, SCG2, SCN10A, SCN11A, SCN1A, SCN2A, SCN8A, SCRIB, SCRN1, SDCBP, SEC22B, SEMA3A, SEMA3F, SEMA4B, SEMA4F, SEPTIN11, SEPTIN3, SEPTIN5, SEPTIN6, SEPTIN7, SEPTIN8, SFPQ, SGIP1, SGTA, SH3GL1, SH3GL2, SH3GL3, SH3GLB2, SHANK1, SHANK2, SHANK3, SHISA6, SHISA7, SHISA9, SIPA1L1, SIRT2, SKP1, SLC10A4, SLC16A1, SLC16A3, SLC16A7, SLC17A6, SLC17A7, SLC17A8, SLC18A1, SLC18A2, SLC18A3, SLC1A1, SLC1A2, SLC1A6, SLC1A7, SLC22A2, SLC29A1, SLC2A3, SLC2A4, SLC30A1, SLC30A3, SLC32A1, SLC3A2, SLC6A1, SLC6A11, SLC6A17, SLC6A2, SLC6A3, SLC6A4, SLC6A5, SLC6A6, SLC6A7, SLC6A8, SLC6A9, SLC8A1, SLC8A2, SLC8A3, SLC9A6, SLITRK1, SLITRK2, SLITRK3, SLITRK4, SNAP23, SNAP25, SNAP29, SNAP47, SNAP91, SNAPIN, SNCA, SNCB, SNPH, SNX1, SNX14, SNX16, SNX27, SNX4, SNX6, SNX9, SORCS3, SORT1, SPARC, SPARCL1, SPTAN1, SPTB, SPTBN1, SPTBN2, SRC, SRCIN1, SRGN, SST, STAT3, STAU1, STAU2, STK38, STK38L, STON2, STX12, STX16, STX1A, STX1B, STX2, STX3, STX4, STX6, STX7, STXBP1, STXBP3, STXBP4, STXBP5, STXBP5L, SV2A, SV2B, SV2C, SVOP, SYDE1, SYDE2, SYN1, SYN2, SYN3, SYNE1, SYNGAP1, SYNGR1, SYNGR2, SYNGR3, SYNGR4, SYNJ1, SYNJ2, SYNPO, SYNPR, SYP, SYPL1, SYT1, SYT10, SYT11, SYT12, SYT2, SYT3, SYT4, SYT5, SYT6, SYT7, SYT9, TACC3, TAMALIN, TANC1, TANC2, TAOK2, TBC1D2, TBC1D24, TBC1D2B, TDRD1, TDRD5, TDRD6, TENM1, TENM2, TENM3, TENM4, TENT2, TERF2, TFR2, TIAM1, TMEM163, TNC, TNIK, TNR, TPD52, TPRG1L, TRIM3, TRIM9, TRIO, TSC1, TSC2, TSPAN7, TSPOAP1, TTYH1, TUBA1A, TUBB, TUBB2B, TUFM, UBA52, UBE3A, UNC13A, UNC13B, UNC13C, USP46, USP8, VAC14, VAMP1, VAMP2, VAMP3, VAMP4, VAMP7, VAPA, VCAN, VCP, VCPIP1, VDAC1, VGF, VHL, VPS11, VPS16, VPS18, VPS29, VPS33B, VPS35, VPS45, VTI1A, WASF1, WASF2, WASF3, WASL, WDR7, WFS1, WLS, WNK1, WNT3A, WNT5A, WNT7A, YBX1, YBX3, YES1, YWHAE, YWHAG, YWHAH, YWHAQ, YWHAZ, ZDHHC5

Column: media-4.xlsx-pathways-translation
Genes (291): AARS1, AARS2, AIMP1, AIMP2, APEH, AURKAIP1, CARS1, CARS2, CHCHD1, DAP3, DARS1, DARS2, DDOST, EARS2, EEF1A1, EEF1A2, EEF1B2, EEF1D, EEF1E1, EEF2, EIF1AX, EIF2B1, EIF2B2, EIF2B3, EIF2B4, EIF2B5, EIF2S1, EIF2S2, EIF2S3, EIF3A, EIF3B, EIF3C, EIF3D, EIF3E, EIF3F, EIF3G, EIF3H, EIF3I, EIF3J, EIF3K, EIF3L, EIF3M, EIF4A1, EIF4A2, EIF4B, EIF4E, EIF4EBP1, EIF4G1, EIF4H, EIF5, EIF5B, EPRS1, ERAL1, ETF1, FARS2, FARSA, FARSB, FAU, GADD45GIP1, GARS1, GFM1, GFM2, GSPT1, GSPT2, HARS1, HARS2, HEMK2, IARS1, IARS2, KARS1, KGD4, LARS1, LARS2, MARS1, MARS2, MRPL1, MRPL10, MRPL11, MRPL12, MRPL13, MRPL14, MRPL15, MRPL16, MRPL17, MRPL18, MRPL19, MRPL2, MRPL20, MRPL21, MRPL22, MRPL23, MRPL24, MRPL27, MRPL28, MRPL3, MRPL30, MRPL32, MRPL33, MRPL34, MRPL35, MRPL36, MRPL37, MRPL38, MRPL39, MRPL4, MRPL40, MRPL41, MRPL42, MRPL43, MRPL44, MRPL46, MRPL47, MRPL48, MRPL49, MRPL50, MRPL51, MRPL52, MRPL53, MRPL54, MRPL55, MRPL57, MRPL58, MRPL9, MRPS10, MRPS11, MRPS12, MRPS14, MRPS15, MRPS16, MRPS17, MRPS18A, MRPS18B, MRPS18C, MRPS2, MRPS21, MRPS22, MRPS23, MRPS24, MRPS25, MRPS26, MRPS27, MRPS28, MRPS30, MRPS31, MRPS33, MRPS34, MRPS35, MRPS5, MRPS6, MRPS7, MRPS9, MRRF, MTFMT, MTIF2, MTIF3, MTRF1L, NARS1, NARS2, OXA1L, PABPC1, PARS2, PPA1, PPA2, PTCD3, QARS1, RARS1, RARS2, RPL10, RPL10A, RPL10L, RPL11, RPL12, RPL13, RPL13A, RPL14, RPL15, RPL17, RPL18, RPL18A, RPL19, RPL21, RPL22, RPL22L1, RPL23, RPL23A, RPL24, RPL26, RPL26L1, RPL27, RPL27A, RPL28, RPL29, RPL3, RPL30, RPL31, RPL32, RPL34, RPL35, RPL35A, RPL36, RPL36A, RPL36AL, RPL37, RPL37A, RPL38, RPL39, RPL39L, RPL3L, RPL4, RPL41, RPL5, RPL6, RPL7, RPL7A, RPL8, RPL9, RPLP0, RPLP1, RPLP2, RPN1, RPN2, RPS10, RPS11, RPS12, RPS13, RPS14, RPS15, RPS15A, RPS16, RPS17, RPS18, RPS19, RPS2, RPS20, RPS21, RPS23, RPS24, RPS25, RPS26, RPS27, RPS27A, RPS27L, RPS28, RPS29, RPS3, RPS3A, RPS4X, RPS4Y1, RPS4Y2, RPS5, RPS6, RPS7, RPS8, RPS9, RPSA, SARS1, SARS2, SEC11A, SEC11C, SEC61A1, SEC61A2, SEC61B, SEC61G, SPCS1, SPCS2, SPCS3, SRP14, SRP19, SRP54, SRP68, SRP72, SRP9, SRPRA, SRPRB, SSR1, SSR2, SSR3, SSR4, TARS1, TARS2, TRAM1, TRMT112, TSFM, TUFM, UBA52, VARS1, VARS2, WARS1, WARS2, YARS1, YARS2

Column: media-4.xlsx-pathways-transmission_across_chemical_synapses
Genes (268): ABAT, ACHE, ACTN2, ADCY1, ADCY2, ADCY3, ADCY4, ADCY5, ADCY6, ADCY7, ADCY8, ADCY9, AKAP5, ALDH2, ALDH5A1, AP2A1, AP2A2, AP2B1, AP2M1, AP2S1, APBA1, ARHGEF7, ARHGEF9, ARL6IP5, BCHE, CACNA1A, CACNA1B, CACNA1E, CACNA2D2, CACNA2D3, CACNB1, CACNB2, CACNB3, CACNB4, CACNG2, CACNG3, CACNG4, CACNG8, CALM1, CAMK1, CAMK2A, CAMK2B, CAMK2D, CAMK2G, CAMK4, CAMKK1, CAMKK2, CASK, CHAT, CHRNA1, CHRNA2, CHRNA3, CHRNA4, CHRNA5, CHRNA6, CHRNA7, CHRNA9, CHRNB2, CHRNB3, CHRNB4, CHRND, CHRNE, CHRNG, COMT, CPLX1, CREB1, DLG1, DLG2, DLG3, DLG4, DNAJC5, EPB41L1, ERBB4, GABBR1, GABBR2, GABRA1, GABRA2, GABRA3, GABRA4, GABRA5, GABRA6, GABRB1, GABRB2, GABRB3, GABRG2, GABRG3, GABRQ, GABRR1, GABRR2, GABRR3, GAD1, GAD2, GIT1, GLRA1, GLRA2, GLRA3, GLRB, GLS, GLS2, GLUL, GNAI1, GNAI2, GNAI3, GNAL, GNAT3, GNB1, GNB2, GNB3, GNB4, GNB5, GNG10, GNG11, GNG12, GNG13, GNG2, GNG3, GNG4, GNG5, GNG7, GNG8, GNGT1, GNGT2, GRIA1, GRIA2, GRIA3, GRIA4, GRIK1, GRIK2, GRIK3, GRIK4, GRIK5, GRIN1, GRIN2A, GRIN2B, GRIN2C, GRIN2D, GRIN3A, GRIN3B, GRIP1, GRIP2, HRAS, HSPA8, HTR3A, HTR3B, HTR3C, HTR3E, KCNJ10, KCNJ12, KCNJ15, KCNJ16, KCNJ2, KCNJ3, KCNJ4, KCNJ5, KCNJ6, KCNJ9, KIF17, KPNA2, KRAS, LIN7A, LIN7B, LIN7C, LRRC7, LRTOMT, MAOA, MAPK1, MAPK3, MAPT, MDM2, MYO6, NAAA, NBEA, NCALD, NEFL, NPTN, NRAS, NRG1, NRGN, NSF, PDPK1, PICK1, PLCB1, PLCB2, PLCB3, PPFIA1, PPFIA2, PPFIA3, PPFIA4, PPM1E, PPM1F, PRKAA1, PRKAA2, PRKAB1, PRKAB2, PRKACA, PRKACB, PRKACG, PRKAG1, PRKAG2, PRKAG3, PRKAR1A, PRKAR1B, PRKAR2A, PRKAR2B, PRKCA, PRKCB, PRKCG, PRKX, RAB3A, RAC1, RASGRF1, RASGRF2, RIMS1, RPS6KA1, RPS6KA2, RPS6KA3, RPS6KA6, SLC17A7, SLC18A2, SLC18A3, SLC1A1, SLC1A2, SLC1A3, SLC1A6, SLC1A7, SLC22A1, SLC22A2, SLC32A1, SLC38A1, SLC38A2, SLC5A7, SLC6A1, SLC6A11, SLC6A12, SLC6A13, SLC6A3, SLC6A4, SNAP25, SRC, STX1A, STXBP1, SYN1, SYN2, SYN3, SYT1, TSPAN7, TSPOAP1, TUBA1A, TUBA1B, TUBA1C, TUBA3C, TUBA3D, TUBA3E, TUBA4A, TUBA4B, TUBA8, TUBAL3, TUBB1, TUBB2A, TUBB2B, TUBB3, TUBB4A, TUBB4B, TUBB6, TUBB8, TUBB8B, UNC13B, VAMP2

Column: media-4.xlsx-subtypes-hypoconnectivity_subtype
Genes (1929): A1BG, AARS2, AASDH, ABCA5, ABCC10, ABCC8, ABHD14A, ABHD14B, ABHD18, ABLIM1, ABLIM3, ACAP1, ACAP3, ACCS, ACD, ACKR1, ACSF2, ACSM1, ACTL6B, ACVR2A, ADAM11, ADAM19, ADAM22, ADAM9, ADAMTS16, ADAMTS18, ADAMTS5, ADAMTSL1, ADARB1, ADCK5, ADCY6, ADGRB3, ADGRV1, ADRA2A, ADRM1, ADSL, AFAP1, AFAP1L2, AFF2, AFG2B, AFP, AGAP4, AIM2, AKAIN1, AKAP14, AKAP7, AKAP8L, AKAP9, AKT1, ALAS1, ALDH1A2, ALDH1L2, ALG10B, ALG6, ALKBH3, ALKBH4, ALKBH7, ALOX5, ALPL, ALS2, AMIGO1, AMMECR1L, AMPH, AMT, ANGPT1, ANGPTL7, ANK1, ANKLE2, ANKRA2, ANKRD13B, ANKRD18B, ANKRD28, ANKRD36C, ANKRD39, ANKRD6, ANKZF1, ANO1, ANP32A, ANXA8, AOX1, AP1G2, AP1M2, AP2A2, AP3B2, AP4B1, AP4M1, AP5B1, APBA2, APBB1, APOO, AQP3, AQP7, AQR, ARAP3, ARB2A, ARFGAP3, ARFGEF3, ARHGAP29, ARHGAP4, ARID2, ARID3B, ARID3C, ARK2C, ARL16, ARMC7, ARMCX4, ARRB2, ARRDC3, ARSG, ARSJ, ARSK, ASB3, ASB7, ASGR1, ASL, ASPHD2, ASS1, ASTE1, ASXL1, ATAD5, ATF1, ATF7, ATOH7, ATP23, ATP4A, ATP6V1G2, ATP7B, ATP8B4, AVIL, B3GALNT1, B4GALT1, BAIAP2, BANK1, BANP, BCAR1, BCL2A1, BCL6, BCL7A, BCL9L, BDH1, BDKRB1, BDKRB2, BDNF, BEGAIN, BEND3, BEST3, BHLHE22, BHMT, BICD1, BICD2, BICDL1, BLM, BMP4, BNIP5, BNIPL, BOC, BPHL, BRCC3, BRD1, BRD9, BRME1, BRPF3, BRWD3, BTD, BTG1, BUB1B, C10orf62, C10orf95, C11orf52, C11orf58, C11orf68, C12orf42, C14orf132, C16orf86, C1QL1, C1QTNF12, C1QTNF2, C1orf162, C1orf226, C1orf35, C1orf74, C22orf39, C2orf68, C3orf18, C8orf34, C8orf58, C9orf72, CA10, CA11, CA4, CA8, CA9, CABP7, CACNA1B, CACNA1F, CACNB2, CACNB3, CACNG2, CACNG7, CADM1, CADM3, CADPS2, CALB1, CALB2, CALCB, CALHM1, CALML4, CALN1, CAMK2D, CAMK2N2, CAMK4, CAMKK2, CAMSAP1, CAPSL, CARD16, CARD19, CARMIL2, CARMIL3, CARS2, CASP1, CATSPER2, CBFA2T3, CBLB, CBLN1, CBLN3, CBX6, CBX7, CC2D1A, CCDC107, CCDC110, CCDC117, CCDC12, CCDC138, CCDC142, CCDC148, CCDC22, CCDC28B, CCDC81, CCDC82, CCDC85C, CCDC88B, CCDC89, CCKBR, CCL27, CCNF, CCNG2, CCNJL, CCNO, CCNP, CCS, CCT7, CD14, CD151, CD2AP, CD2BP2, CD40, CD5, CDAN1, CDC23, CDC25B, CDC34, CDC42BPG, CDC7, CDH10, CDH15, CDH18, CDH23, CDH3, CDH7, CDIPT, CDK8, CDKL4, CDON, CDYL2, CELF3, CEMIP2, CENPV, CEP295, CEP68, CEP72, CEP76, CERKL, CES3, CFAP298, CFAP44, CFAP45, CFP, CHAF1B, CHGB, CHIC2, CHKB, CHN2, CHRD, CHRNA10, CHRNB3, CHRNE, CHST12, CHST8, CHTF18, CIC, CIDEB, CIP2A, CITED2, CKMT1A, CLCNKB, CLEC11A, CLEC4G, CLIP1, CLK2, CLK4, CLOCK, CLSPN, CLUL1, CLVS2, CMTM7, CNKSR2, CNNM4, CNOT3, CNOT6, CNPY1, CNPY4, CNR1, CNRIP1, CNTN1, COG4, COIL, COL11A2, COL13A1, COL19A1, COL23A1, COL28A1, COL5A1, COL6A1, COL7A1, COL8A2, COMMD3, COP1, COQ8B, CORO1A, COX19, CPAP, CPLANE1, CPNE6, CPSF4, CPSF6, CPVL, CRAMP1, CRAT, CREB1, CREB3L4, CREBZF, CRIP3, CRLF3, CRMP1, CRNKL1, CROCC, CRTAM, CRY1, CRY2, CRYGS, CRYM, CSK, CSNK1G1, CT45A3, CTBS, CTCF, CTDSPL, CTDSPL2, CTSF, CUL3, CUL7, CUX1, CUZD1, CXXC1, CYB5A, CYGB, CYP26B1, CYP2C18, CYP2C19, CYP2R1, CYP39A1, CYP4X1, CYS1, DAAM1, DAB2IP, DACT1, DAND5, DAO, DBH, DBP, DCAF15, DCP2, DDB2, DDRGK1, DDX20, DDX46, DDX47, DDX56, DEAF1, DECR2, DEDD2, DEGS2, DENND4A, DGCR8, DGKA, DGKD, DGKG, DHDDS, DHDH, DHPS, DHRS13, DHRS2, DHX15, DHX29, DHX33, DHX38, DIPK2A, DIRAS2, DISP2, DLG5, DMC1, DMTF1, DMXL2, DNAAF10, DNAH2, DNAJC12, DNAJC17, DNAJC9, DNAL4, DNM1, DNMT1, DNMT3B, DOK4, DOP1B, DPF3, DRAM2, DRAP1, DRC5, DSCC1, DSG2, DTX1, DUSP11, DUSP12, DUSP26, DUSP4, DYRK2, DZIP1, DZIP1L, E4F1, EARS2, EBF1, EBF3, EBP, ECHDC3, EDC3, EDF1, EED, EEF1AKMT2, EEF2K, EEIG2, EFNB2, EGR4, EHBP1L1, EID2B, EID3, EIF2B4, EIF3D, EIF3E, EIF3F, EIF3L, ELAVL4, ELK1, ELK3, ELL3, EMD, EMID1, EML6, EMP3, ENPP1, ENPP3, ENTR1, EOMES, EPB41L4B, EPB41L5, EPC2, EPHB3, EPN1, EPPK1, EPS8L2, ERCC3, ERLIN1, ERP29, ESR2, ESYT3, ETV2, EXD1, EXOC6, EXOSC2, EXOSC9, EXPH5, EZH1, EZH2, EZHIP, F2, FAAH2, FAAP100, FABP5, FABP7, FADS3, FADS6, FAM110B, FAM110C, FAM117A, FAM117B, FAM13A, FAM153A, FAM156A, FAM171A2, FAM184A, FAM185A, FAM241B, FAM76A, FAM78B, FAM89B, FAM9C, FANCC, FANCE, FANCG, FAT2, FBXL12, FBXL22, FBXL5, FBXL6, FBXO17, FBXO21, FBXO27, FBXO31, FBXO4, FBXO44, FBXO5, FBXO6, FBXW10, FBXW10B, FBXW12, FBXW9, FCRL6, FCRLB, FDXR, FEM1A, FGF14, FGF17, FGF20, FGF5, FGF9, FHIP1B, FHOD1, FKBP14, FKBP3, FLNA, FLRT3, FLT3, FOXD4L3, FOXH1, FOXJ2, FOXJ3, FOXN3, FOXRED2, FPGS, FREM1, FREM2, FRMD6, FSCN3, FSD2, FSTL5, FUBP1, FUS, FUT1, FUT2, FUT4, FXYD2, FXYD6, FZD1, GABBR2, GABRA6, GABRD, GABRG3, GAK, GALK1, GALNT12, GALNT13, GALNT17, GALNT7, GALNT9, GARNL3, GCHFR, GCKR, GCNT1, GCNT2, GCOM1, GDAP1L1, GFOD1, GFOD2, GFPT2, GINS1, GINS2, GIPC2, GKAP1, GLCCI1, GLCE, GLDC, GLE1, GLI1, GLIS1, GLRA2, GLRX, GMCL1, GMEB1, GNB3, GNMT, GNPDA2, GNPNAT1, GOLGA6B, GOLGA7B, GORAB, GOSR1, GP6, GPAT4, GPBP1, GPLD1, GPM6A, GPR135, GPR162, GPR171, GPR173, GPR19, GPR22, GPR68, GPR83, GPRC5C, GPRIN1, GPRIN2, GPSM1, GRAMD1A, GRB7, GRHL1, GRIA1, GRIA4, GRID2, GRIK2, GRIK5, GRIN2C, GRINA, GRIPAP1, GRK1, GRK2, GRK4, GRM1, GRM6, GSDMB, GSG1, GSTA4, GTF2E2, GTF2F1, GTF2H4, GTF3C5, H1-3, H1-5, H2BC11, H2BC15, H2BC21, H2BC26, H2BC5, H3-3B, H3C15, H4C1, H4C2, H4C3, H4C6, H4C8, HARS2, HAS2, HAUS1, HCK, HDAC5, HDAC6, HDDC2, HDHD5, HEATR4, HECTD2, HELLS, HELQ, HEPACAM2, HEXD, HFM1, HGFAC, HINFP, HK1, HMCN2, HNRNPA2B1, HNRNPD, HNRNPH1, HNRNPH3, HNRNPK, HPCAL1, HPCAL4, HPS4, HPX, HROB, HS3ST1, HSD17B11, HSD17B13, HSD17B14, HSF2, HSF4, HSF5, HSPA14, HSPB7, HTR5A, HYI, HYLS1, IARS1, IBSP, ICA1L, ICE1, IDNK, IDUA, IER3IP1, IFFO2, IFNE, IGDCC3, IGHMBP2, IGSF21, IHH, IKZF3, IL11, IL15, IL16, IL27RA, ILF3, IMMP1L, IMMP2L, INCENP, ING3, INHA, INO80, INO80E, INPP4A, INPP5B, INPP5J, INSM1, INTS10, INTS11, INTS6L, IP6K2, IQCC, IQCN, IRF6, ISG20L2, ITFG2, ITGA2B, ITGA3, ITGBL1, ITPKA, JAK3, JAML, JMJD7-PLA2G4B, JPH4, JPT1, JTB, JUP, KBTBD7, KCNAB3, KCND3, KCNG1, KCNH1, KCNH7, KCNJ13, KCNJ3, KCNJ6, KCNK1, KCNK12, KCNK13, KCNK3, KCNN2, KCNQ2, KCTD12, KCTD2, KCTD6, KCTD8, KDF1, KDM4C, KDM5B, KHDC4, KHDRBS1, KHK, KIAA0513, KIAA1614, KIF18B, KIF20B, KIF5C, KIFC2, KIN, KLF11, KLF6, KLHDC8A, KLHL1, KLHL22, KLHL23, KLHL28, KLHL3, KLHL38, KLHL8, KLK10, KLK5, KLRG1, KMT5B, KNTC1, KPTN, KRT19, KRT33B, KRTCAP3, L1CAM, L1TD1, LAMA5, LAMB1, LAMC1, LCAT, LCMT1, LCMT2, LCN8, LCOR, LCP1, LDAF1, LDLRAD3, LEFTY1, LEFTY2, LETM2, LGALS3, LIG1, LILRA5, LIMA1, LIN7A, LINGO1, LIPJ, LMAN2L, LMBR1L, LMNB1, LNX2, LOX, LPAR4, LRCH1, LRCH2, LRFN4, LRRC28, LRRC38, LRRC3B, LRRC4, LRRC56, LRRK1, LRSAM1, LRWD1, LSM6, LTA4H, LTK, LURAP1L, LXN, LY6E, LYN, LYST, LZTR1, MAB21L1, MACO1, MACROD1, MACROH2A2, MAD2L1, MAD2L2, MADD, MAEL, MAF1, MAGEE2, MALT1, MAMDC4, MAML3, MAN1C1, MAN2C1, MAP3K12, MAP3K19, MAP4K3, MAPK11, MAPK12, MAPK14, MAPK8, MAPKBP1, MARCO, MAST1, MATCAP1, MBD5, MBIP, MBLAC1, MBLAC2, MBTPS1, MCEE, MCM2, MCM4, MCM6, MCTP1, MDC1, MDGA1, MDK, MED13L, MED17, MED23, MED26, MED6, MEGF11, MEIS1, MESP1, METTL14, METTL27, METTL6, MGAT2, MGAT4B, MICAL2, MICAL3, MIIP, MINAR1, MIOS, MISO1, MKNK1, MLLT10, MLX, MMP16, MMP24, MNS1, MORC3, MOV10L1, MPG, MPO, MPP2, MPP3, MPP4, MPP7, MPZL3, MRNIP, MSH4, MSRA, MST1R, MSX2, MTBP, MTERF4, MTHFD1L, MTMR1, MTNAP1, MTRF1L, MUC19, MVD, MXD4, MYCBP, MYCBPAP, MYD88, MYEF2, MYL7, MYNN, MYO15A, MYO16, MYO1G, MYO5C, MYRIP, MYT1, MZF1, N4BP2L1, NAALADL1, NAB1, NAB2, NACA, NADK, NAE1, NAGK, NANOS1, NARS2, NAV3, NBEA, NBPF1, NBPF15, NCAPG, NCAPH2, NCK2, NCOA1, NCOA5, NCOA6, NDST2, NDST3, NECAP1, NEIL1, NEK2, NEUROD1, NEUROD2, NEUROD6, NEUROG2, NFIB, NFKBID, NFKBIE, NGDN, NGLY1, NHEJ1, NHLRC4, NIPAL2, NISCH, NKAIN1, NKIRAS2, NKTR, NLGN1, NLRP10, NME6, NOAZFP, NOL10, NOL11, NOL4, NOS1AP, NOXO1, NPDC1, NPEPL1, NPFF, NPM1, NPM2, NPTX1, NPTXR, NR2C2AP, NR2F6, NR4A3, NRBP1, NRF1, NRG4, NRIP1, NRK, NRN1, NRXN2, NRXN3, NSD2, NSD3, NSFL1C, NT5C1A, NT5DC2, NTF3, NTRK3, NUAK2, NUDC, NUDCD1, NUDT16L1, NUMB, NUMBL, NUP107, NUP153, NUP160, NUP54, NUP58, NUP85, NVL, NWD2, NXF1, NXF2, NXPH3, OBI1, OBSCN, OBSL1, OLFM1, OR1F1, OSGEP, OTULINL, OVCA2, P2RX4, P2RY11, P4HA3, PA2G4, PABPN1, PAFAH1B3, PAG1, PAH, PAK5, PAK6, PAN3, PANX2, PAPOLB, PAPPA2, PARD6B, PARG, PARP15, PARP16, PARP2, PARP6, PATJ, PAX2, PAX6, PAXIP1, PCCA, PCDHA1, PCDHA11, PCDHA13, PCDHA5, PCDHA9, PCDHAC1, PCDHGA8, PCDHGA9, PCDHGB3, PCGF3, PCID2, PCK2, PCMTD2, PCOLCE, PCYOX1L, PDCD2, PDE1A, PDE3B, PDE4DIP, PDE6A, PDE6D, PDIA2, PDIK1L, PDK1, PDK2, PDLIM1, PDLIM2, PDRG1, PDSS1, PDXDC1, PDXP, PDZD4, PDZK1, PEG10, PER2, PGAM2, PGAP1, PGM2, PHEX, PHF20L1, PHIP, PHLPP2, PHOSPHO2, PHTF1, PI4K2B, PIAS1, PIAS3, PIGH, PIGL, PIGZ, PIH1D1, PIK3R3, PIK3R5, PILRA, PILRB, PIM2, PIMREG, PIP5K1B, PISD, PITPNM3, PKD1, PKIA, PKIB, PKIG, PKN3, PKNOX2, PLA2G2C, PLAC8L1, PLAG1, PLCH2, PLCL2, PLEKHF2, PLEKHG5, PLEKHO1, PLGLB1, PLGLB2, PLK1, PLP2, PLPP5, PLXNB2, PLXNC1, PM20D1, PMF1, PMS1, PNPLA2, PNRC1, PODNL1, PODXL2, POLA2, POLB, POLD2, POLE, POLE3, POLG, POLG2, POLN, POLQ, POLR1E, POLR2H, POLR3C, POLR3E, POLR3F, POLR3K, POP1, POPDC2, PPA1, PPARGC1B, PPFIA3, PPFIA4, PPHLN1, PPIL2, PPIL6, PPL, PPM1D, PPM1J, PPOX, PPP1R12A, PPP1R1C, PPT2, PQBP1, PRAP1, PRC1, PRCD, PRDM10, PREB, PRH1, PRIM1, PRKAA2, PRKAR2A, PRKCD, PRKCZ, PRKG1, PROCA1, PROK1, PROKR2, PRP4K, PRPF39, PRPF6, PRPH, PRPSAP2, PRR14, PRR16, PRR3, PRRC1, PRRT1, PRRT2, PRSS3, PSD3, PSIP1, PTCH1, PTCH2, PTCHD1, PTGER3, PTGES2, PTK6, PTPN2, PTPN9, PTPRR, PTX3, PURB, PUS3, PUS7L, PXT1, PYCARD, PYDC1, PYDC2, QRICH1, QSOX2, QTRT1, RAB11FIP1, RAB12, RAB24, RAB26, RAB27A, RAB28, RAB33B, RAB3IP, RAB43, RACK1, RAD23B, RAD51AP2, RAD51C, RAD9A, RAE1, RAF1, RANBP10, RAPGEF6, RARG, RARS1, RASA2, RASGEF1C, RASIP1, RASL11B, RASSF7, RAVER2, RBCK1, RBFA, RBM10, RBM12, RBM23, RBM4, RBM44, RBM5, RBMX2, RBMXL1, RBP5, RC3H1, RCE1, RCN1, RCOR1, RDH13, RECK, RECQL4, REL, RELN, RETREG3, REV3L, REX1BD, RFC2, RFC3, RFC4, RFC5, RFLNA, RFTN1, RFWD3, RFXAP, RGL4, RGP1, RGS11, RGS7, RHOXF1, RIC1, RIC3, RIMS1, RIT2, RMND1, RMND5A, RNASEH2A, RNF103, RNF112, RNF115, RNF122, RNF133, RNF148, RNF150, RNF168, RNF2, RNF40, RNF41, RNFT1, RNGTT, RNPEP, RPH3AL, RPIA, RPL10, RPL10A, RPL13A, RPL3, RPL37A, RPL5, RPL7A, RPL7L1, RPL9, RPP14, RPRML, RPS15A, RPS21, RPS27A, RPS4Y1, RPS5, RPS6KA4, RPS7, RPS9, RPUSD3, RRAGD, RRAS2, RRN3, RRP15, RSBN1L, RSF1, RSPH10B, RSPH9, RSPO1, RSPO3, RSRC2, RTF1, RTL10, RTN1, RUMY4, RUNDC3A, RUNDC3B, RUNX1T1, RUSF1, RYK, RYR2, S100P, SALL4, SAMD14, SARM1, SARNP, SART3, SAT2, SBNO1, SCAND3, SCGN, SCN2A, SCN5A, SCN9A, SCNN1G, SCRN1, SCUBE2, SDHAF1, SEC23IP, SEC24A, SEC24D, SEC31B, SEMA4F, SEMA6C, SENP1, SESN1, SETBP1, SETD1B, SETD6, SETDB1, SEZ6, SFI1, SFXN3, SGCA, SGCZ, SGF29, SGMS2, SGSM1, SH2B1, SH2D3C, SH3BP5, SH3GL2, SHANK1, SHCBP1, SHF, SHMT1, SHOC2, SHPRH, SHROOM3, SIAH3, SIDT1, SIRT4, SIRT7, SKOR1, SLC16A13, SLC16A5, SLC16A9, SLC17A7, SLC1A6, SLC22A14, SLC25A34, SLC25A41, SLC25A42, SLC25A43, SLC25A44, SLC26A2, SLC26A5, SLC27A2, SLC27A3, SLC2A14, SLC35A1, SLC35F3, SLC35F4, SLC36A1, SLC37A1, SLC37A4, SLC44A3, SLC46A2, SLC49A3, SLC5A5, SLC60A1, SLC66A1, SLC6A7, SLC7A4, SLC8A2, SLC9D1, SLF1, SLIT3, SLITRK4, SLN, SMAD1, SMAD4, SMARCA1, SMARCAD1, SMARCB1, SMC5, SMG7, SMPD2, SMPDL3A, SMS, SMYD3, SNAI2, SNAP25, SNCA, SNIP1, SNRNP200, SNX15, SOBP, SOCS5, SOX15, SOX4, SP8, SPAG1, SPATA20, SPATA7, SPATS1, SPATS2, SPC25, SPDYE1, SPEG, SPHKAP, SPINT1, SPMIP2, SPMIP4, SPON2, SPRED2, SPRN, SPRY1, SPRY2, SPSB3, SPTBN4, SPTBN5, SQSTM1, SRA1, SRF, SRGAP2, SRGAP3, SRRD, SRSF1, SS18L1, SSBP3, SSTR2, ST3GAL2, ST6GALNAC6, ST7, ST8SIA5, STAC, STAMBPL1, STK10, STK11IP, STK31, STK38, STON1, STX1A, STX3, STXBP5L, SULT1A1, SULT1A2, SULT1A4, SUMO2, SUSD6, SUV39H1, SUV39H2, SV2B, SVEP1, SVOP, SYCE1, SYCP3, SYNE2, SYNGR1, SYT12, SYT13, SYT4, SYTL1, SYTL2, TACC2, TAF1B, TAF2, TAF4, TAF5, TARBP1, TARBP2, TAS2R20, TAS2R3, TBC1D22B, TBC1D24, TBC1D25, TBC1D3, TBC1D9, TBCCD1, TBPL1, TCEAL1, TCERG1L, TCF19, TCF4, TCP10L, TCP11, TDRD6, TDRKH, TEFM, TEKTIP1, TELO2, TENT4B, TENT5B, TERF1, TERF2, TERF2IP, TEX14, TFAP2A, TFAP2E, TFB2M, TFRC, TG, TGFBRAP1, TGM1, TGM3, THAP1, THOC3, THPO, THRA, THUMPD2, TIAM1, TIGD2, TIGD3, TIGD6, TIMM44, TIMP1, TIMP4, TIPE1, TKFC, TLCD3A, TLE2, TLE3, TLL1, TM6SF1, TMC2, TMC5, TMCC1, TMED3, TMEM106C, TMEM108, TMEM161A, TMEM161B, TMEM198, TMEM240, TMEM25, TMEM266, TMEM51, TMEM61, TMEM62, TMEM63C, TMEM74, TMEM8B, TMIE, TMPRSS9, TMSB15A, TMSB15B, TNFRSF25, TNFRSF4, TNFRSF6B, TNFSF9, TNN, TNPO3, TOE1, TOP2B, TOP3A, TOP6BL, TOR1B, TOR2A, TP53I11, TPCN2, TPM1, TPRKB, TPTE2, TRAIP, TRAK1, TRDN, TRHDE, TRIB2, TRIB3, TRIM11, TRIM17, TRIM28, TRIM3, TRIM32, TRIM4, TRIM50, TRIM52, TRIM55, TRIM67, TRIM68, TRIM7, TRIP13, TRMT11, TRMT2A, TRMT6, TRMT9B, TRNAU1AP, TSC2, TSC22D3, TSEN2, TSHZ1, TSLIG3C, TSPAN17, TSPAN33, TSPAN4, TSPAN5, TSPAN9, TSPOAP1, TSPYL2, TTC19, TTC31, TTC5, TTC7B, TTC9B, TTLL1, TTYH3, TUBGCP2, TUBGCP6, TUFT1, TUSC3, TUT4, TWF2, TWIST2, TXNDC11, TXNL4B, TXNRD2, TYRO3, U2AF1L4, UAP1, UBA2, UBAP1L, UBASH3B, UBE2I, UBE2Q1, UBE2QL1, UBN1, UBP1, UBQLN3, UBTD2, UBTF, UHRF2, UIMC1, ULBP2, ULK3, UNC13B, UNC13C, UNC5A, UNC5D, UPF3A, UPP2, USF3, USP1, USP15, USP22, USP28, USP3, USP44, USP45, USP47, USP9Y, UTP6, VCAN, VCL, VDR, VEPH1, VHL, VHLL, VIPR1, VIT, VN1R1, VPS13A, VPS33B, VPS37A, VPS37D, VPS45, VSIG8, VSNL1, WDCP, WDR17, WDR19, WDR76, WDR90, WDR97, WEE1, WFDC1, WFIKKN1, WFIKKN2, WHR1, WNK4, WRAP53, WRNIP1, WSCD2, WTAP, WTIP, XK, XKR6, XKR7, XRCC2, XRN2, XRRA1, XYLB, YEATS4, YIPF7, YJU2, YKT6, YPEL3, YPEL4, YTHDC1, YY2, ZBED5, ZBED8, ZBTB35, ZBTB44, ZBTB46, ZBTB48, ZBTB8A, ZC3H18, ZC3H7A, ZCCHC12, ZCCHC14, ZCCHC18, ZDBF2, ZDHHC18, ZDHHC21, ZFAND1, ZFAND2B, ZFAND6, ZFP2, ZFP30, ZFP82, ZFPM2, ZFTRAF1, ZFX, ZFYVE28, ZIC5, ZIK1, ZIM2, ZMIZ1, ZMYM1, ZMYND19, ZNF12, ZNF124, ZNF133, ZNF134, ZNF136, ZNF143, ZNF154, ZNF177, ZNF180, ZNF202, ZNF212, ZNF219, ZNF23, ZNF230, ZNF232, ZNF233, ZNF236, ZNF250, ZNF251, ZNF256, ZNF26, ZNF266, ZNF274, ZNF296, ZNF30, ZNF300, ZNF324, ZNF331, ZNF335, ZNF337, ZNF33B, ZNF345, ZNF346, ZNF347, ZNF350, ZNF391, ZNF398, ZNF416, ZNF419, ZNF433, ZNF439, ZNF442, ZNF454, ZNF461, ZNF48, ZNF497, ZNF500, ZNF502, ZNF512B, ZNF518B, ZNF521, ZNF527, ZNF540, ZNF541, ZNF544, ZNF547, ZNF551, ZNF556, ZNF559, ZNF562, ZNF563, ZNF564, ZNF567, ZNF57, ZNF578, ZNF589, ZNF611, ZNF627, ZNF653, ZNF655, ZNF660, ZNF669, ZNF671, ZNF677, ZNF695, ZNF700, ZNF711, ZNF74, ZNF749, ZNF75D, ZNF77, ZNF782, ZNF785, ZNF786, ZNF79, ZNF791, ZNF793, ZNF800, ZNF821, ZNF90, ZNG1E, ZP1, ZRANB2, ZSCAN22, ZSCAN23, ZSWIM3, ZSWIM5, ZWILCH, ZYG11B
